Gene lists read by software from the paper's tables and supplementary files (Rummagene). Names were converted to human gene symbols, whatever the organism studied; row order is not kept.

Genes (6): CCL2 CCL11 CCL3 CXCL8 CXCL10 TNF
Column: 1414-431X-bjmbr-46-02-200.pdf-2-Inflammatory_molecules

Paper: PMC3854365
